Paper: PMC9892064
Gene lists read by software from the paper's tables and supplementary files (Rummagene). Names were converted to human gene symbols, whatever the organism studied; row order is not kept.

Column: pore-29-1610893.nxml--Cell_type
Caption: that TMEM200A is positively correlated with 17 common surface markers of the immune cell (**Table 4**)  Results of correlation analysis of TMEM200A and immune cell surface markersCD8+T cellCD8BCD4+T cellCD40LGCXCR4T cell (general)CD3ECD3DCD6SH2D1ATRAT1CD3GB cellCD79AMonocyteCSF1RTAMCCL2IL10M1 macrophagePTGS2M2 macrophageVSIG4MS4A4ANeutrophilCEACAM3CCR7FPR1SIGLEC5CSF3RFCARFCGR3BNature killer cellKIR2DL3KIR2DL4KIR3DL1KIR3DL2KIR3DL3XCL1XCL2NCR1DCHLA-DPA1HLA-DRAHLA-DQB1HLA-DPB1CCL13HSD11B1Th1TNFSTAT1STAT4Th2GATA3STAT5ASTAT6TfhTh17TregSTAT5BCCR8FOXP3T cell exhaustionGZMBTOXHAVCR2LAG3CTLA4PDCD1
Genes (56): XCL1, KIR3DL3, CD3D, STAT1, VSIG4, CD3G, CD8B, STAT6, HSD11B1, IL10, HLA-DRA, NCR1, STIM1, HLA-DPA1, FOXP3, CD6, CSF3R, CCR7, CD4, KIR2DL3, HLA-DPB1, HAVCR2, TRAT1, CTLA4, CD40LG, CEACAM3, HLA-DQB1, KIR2DL4, LAG3, PTGS2, MS4A4A, TNF, FPR1, FCAR, CCL13, TOX, CD3E, SH2D1A, CSF1R, STAT4, KIR3DL2, CXCR4, KIR3DL1, GZMB, CCR8, XCL2, CCL2, PDCD1, SIGLEC5, CD79A, CD8A, DCX, STAT5B, STAT5A, GATA3, FCGR3B
